Paper: PMC7498737
Gene lists read by software from the paper's tables and supplementary files (Rummagene). Names were converted to human gene symbols, whatever the organism studied; row order is not kept.

Column: mmc5.docx-1-Modified_names
Caption: Supplementary data 5
Genes (6): C4A, C7, C5, C2, C6, C3
